Paper: PMC11917082
Gene lists read by software from the paper's tables and supplementary files (Rummagene). Names were converted to human gene symbols, whatever the organism studied; row order is not kept.

Column: 10020_2025_1162_MOESM5_ESM.docx-1-Unnamed_0
Genes (24): BCL2A1, C1QB, C1QC, CCL4, CMTM2, COG3, CXCR2, CYBA, DHRS9, DUSP1, EGR1, FAR1, FCGR3B, FOS, IL1R1, MARF1, PROK2, PTGS2, S100A12, SORT1, STAT1, STEAP4, TGFBR1, TMEM45A
